Paper: PMC9330486
Gene lists read by software from the paper's tables and supplementary files (Rummagene). Names were converted to human gene symbols, whatever the organism studied; row order is not kept.

Column: fneur-13-945299.nxml--Unnamed_3
Caption: thoracolumbar and lumbar segments were involved in subsequent research. Clinical data are shown in **Table 1**  Clinical data and follow-up informationT12L2L1L4C4L3L5C6C5T4T8T11T5C7
Genes (8): C5 CD4 C4A CD6 C7 C6 CD2 CYRIB
